Paper: PMC9317426
Source: Rummagene, which extracts columns of genes from supplementary tables. Genes are given as human symbols even where the study used another organism, and not in the table's order.

Column: sensors-22-05313.nxml--Satellites
Caption: **Table 1**  Chaos indices of the visible satellitesG1 1G3G6G7G8G10G11G17G20
Genes (6): BAG6 C3orf18 WHR1 MSH5 CLIC1 PRB3
